Gene lists read by software from the paper's tables and supplementary files (Rummagene). Names were converted to human gene symbols, whatever the organism studied; row order is not kept.

Genes (98): AIFM2 AKR1C1 AKR1C2 AKR1C3 ALB ALOX12 ALOX12B ALOX15 ALOX5 ANGPTL7 ASNS ATF3 ATG7 ATM ATP5MC3 ATP6V1G2 AURKA BACH1 BECN1 CAPG CAV1 CEBPG CXCL2 CYBB DPP4 DUOX2 EGLN2 EIF2AK4 EIF2S1 ELAVL1 EMC2 ENPP2 EPAS1 FANCD2 FBXW7 FLT3 G6PD GABARAPL2 GABPB1 GOT1 HELLS HERPUD1 HIC1 HILPDA HNF4A HSF1 IFNG IL33 IREB2 KLHL24 KRAS LPIN1 MAFG MAPK14 MAPK8 MTOR MYB NCF2 NFE2L2 NOX4 NQO1 PANX1 PHKG2 PIK3CA PLIN4 PRDX1 PRKAA2 PTGS2 RB1 RGS4 RPL8 RRM2 SETD1B SIRT1 SLC1A5 SLC2A1 SLC2A12 SLC2A3 SLC38A1 SP1 SQSTM1 SRXN1 STMN1 TF TFR2 TFRC TGFBR1 TLR4 TNFAIP3 TP63 TUBE1 TXNRD1 WIPI2 YWHAE ZEB1 ZFP36 ZFP69B ZNF419
Column: 12920_2022_1164_MOESM2_ESM.xlsx-1949FRLs-ferrGene
Caption: the open access data. The data analysis was also included in the Additional file **2**  Additional file 2. The data analysis

Paper: PMC8800367
